Paper: PMC13595800
Source: Rummagene, which extracts columns of genes from supplementary tables. Genes are given as human symbols even where the study used another organism, and not in the table's order.

Column: 13036_2026_723_MOESM2_ESM.pdf-6-Unnamed_0
Genes (6): FOXA2 GAPDH NANOG PAX6 POU5F1 TBX6
